Gene lists read by software from the paper's tables and supplementary files (Rummagene). Names were converted to human gene symbols, whatever the organism studied; row order is not kept.

Genes (149): PIH1D1, ST3GAL2, ERBB3, DNAI2, EML2, OR2C1, BCAR1, POLM, AP1S3, RGS9, MAPK12, GHRL, DRAXIN, PAXIP1, IFI35, GMEB1, NFX1, GRAP2, ACTN1, LEF1, COX7B, TNFRSF6B, BRMS1, ASGR2, RNF168, OTUD7B, TLR4, DNAH10, RAB1B, HSP90AA1, GATA3, CDC37, ATP2A1, DYNC2I1, SAFB, ATP6V1G2, HCRT, ARID4A, APOD, RGN, BHLHE40, SAV1, ANKRD27, ITGB4, NUP62, ALDH6A1, CREB5, MAD1L1, KCNK13, PKP4, SLC25A12, SCAMP3, MAP2K2, TNXB, FGF2, CLTC, SYT6, UBE2J2, ABCA3, MTOR, RAB27A, DDR2, BARD1, MAPK6, CXCR4, BRAF, EGF, TP53INP1, CCL3L3, PLCG1, HTN1, CASP4, PPP2R1A, PTGIS, SETDB1, HRG, RILPL2, OR10A4, PITX2, CXCL10, OR4E2, TET1, PDZD7, PIK3CG, CR1, HMGA2, CAMK2A, MYRIP, TLR7, PSMD2, NUP153, PFKM, TBX2, DPYSL4, ANGEL2, MAD2L1BP, OR52A1, COX4I2, LPL, ATP5MC1, CKB, FADS3, TBX5, CYP4F12, CAB39, SQSTM1, PRKD2, AP3B1, RGS5, CHRM4, GYS1, DNM1L, GFAP, SLC39A13, CNOT3, COL1A1, CDC14B, RPS6KB1, MICOS13, BUB1B, KPNB1, WNT6, LUM, BANK1, TRIOBP, NRIP1, H2BC1, CSNK1A1, GRIK3, RNF145, GNL1, MAPK8, SNAI1, OLFM2, SLC25A32, MCL1, UNC13A, CHEK2, GLRX2, JPH3, ABAT, AHSG, RGCC, GLS2, SMAD3, PIWIL2, NCOA1, GM2A, NDUFC1
Column: pone.0200003.s006.txt--Unnamed_890

Genes (151): CENPA, CDC14A, DLL3, LYPLA1, SH2D2A, CSTB, UNC5C, ACSL4, DDX19A, GPCPD1, HSD11B1, PTPRK, ATP2B2, CELSR3, LGALS1, RAB5A, TRMU, GOT1, NDEL1, GIP, SLC9C1, EPS8L1, SERPINF1, NCBP2, SLC4A1, RRM2B, GK2, GAD2, CPNE6, GSTP1, SAA1, PDCD2, INHBB, MRPL21, GRIN2D, TAF1L, KCNC2, PIGF, CORIN, CXCL12, NKX3-2, RGN, ACTN3, ADAMTS12, CPXM1, EPHB1, PDGFB, OR2A12, PRKCB, TKT, ADCYAP1, DUSP7, BTBD7, APBB1, ATP6V1A, ACVR1C, PDE6A, SELENOS, ST3GAL4, GRIK2, ENPEP, NR1H2, CALCA, MSX2, JAG1, E2F1, EEF1A2, FAM110C, PBX1, NTSR1, ERBB4, ENPP2, DACT2, PRKAG1, TACR1, ABAT, RACGAP1, HLA-DRB1, SEMA3F, FOXP3, MYB, DMTN, CAP1, CORO1A, CATSPERZ, MFF, TUB, DUSP19, BMP2K, MAP4K2, DHODH, HOOK3, IL22, DPF2, NSD3, LETM1, TCHP, PIK3R6, GALR2, SLC27A1, PSMD11, OR5K4, ANXA3, NKD1, PDE4B, ATXN7, CRY2, SPPL3, MEN1, PTPA, SMAD3, PROK2, CBL, CDKAL1, PSEN1, NME2, SLC25A4, ACOX2, FGD1, ADCY5, KIF26B, PER1, ADAMTS5, BAX, SPTBN2, CD80, EHD1, CNOT1, ZDHHC9, LGI1, RASGRP1, SUB1, GRIK5, FLRT2, GPC5, FCN1, OR2W3, PSMF1, SMAD2, CCR7, CLN3, RAB39B, CSF3, COPRS, ZNF296, GNB2, SUFU, EDN2, EPHB3, RAP2A, UCN
Column: pone.0200003.s006.txt--Unnamed_891

Genes (149): FNTB, CLASP2, NAA16, MT3, FOSL2, RARA, SAXO1, ARPC4, CCNO, RPS3, ADAM22, DEPDC5, HRAS, SAMD8, RPL36, TFRC, RNF10, CHI3L1, SNCA, SPTBN5, PLEKHF1, GRID1, GFUS, GNAI2, RFPL1, YES1, SPTY2D1, FBXO5, ELL3, PSME2, BARX1, NUP133, FASTKD4, EFNA5, PROC, PCSK5, CHN2, ERI3, SNAI2, FOLR1, SUMO1, CDKN2C, THPO, CLIC6, HLA-C, TNFRSF13B, KLRF2, PTPRA, ILF3, AP1G1, SLC6A1, DAGLB, BNIP2, VTA1, TMOD3, B3GNT2, HEXIM1, SHMT1, MRPL55, RAB11FIP5, PIAS1, NLRP4, RASSF3, FOXP1, NCS1, TBPL1, LMO1, MDK, DCLRE1A, P2RX5, HTT, FURIN, CAPN10, ARK2N, NODAL, CD86, UQCRHL, OR13C9, TNFAIP1, PNMT, MFN2, MAVS, ICAM5, MAPK8IP1, PTGES2, MARK2, ZBTB16, DYNC1H1, S100A10, P2RX3, MOK, TENM1, JAK3, PLA2G4A, ADAMTS9, COX20, DUSP6, STC1, RARRES2, CD74, MTMR2, CNTNAP1, TAL2, GJA5, HLA-DMA, PANK1, SFTPA1, SPTBN4, OCIAD2, FZD5, HCAR3, SNAI3, CYP1B1, ENTPD4, FOXA3, COPA, TRIM55, NUCLEOLIN, DNM1, ARF6, LIPA, FGB, RAB18, PTRH1, SPART, ITGA4, EPHA2, LNPEP, PRKDC, PLCB2, CCNA2, TNFRSF1A, SLC22A5, FGF9, TXNDC5, PIK3CA, OR1L3, CNTN4, SMPDL3B, LPAR3, NCOR1, SGSM1, UMODL1, RPA4, ALDOC, CTNNB1, DKC1, DPH1, SPP1
Column: pone.0200003.s006.txt--Unnamed_892

Genes (149): NR5A2, BAD, GABRA5, SLC26A2, ADAMTS1, EFNA1, AXIN2, HNRNPCL1, ITGA3, ATP2A2, NCF4, CALCA, PRKACB, VAPB, IRS1, P2RY1, SSTR5, MEF2C, SCN3B, TBX5, S100A9, NUP93, SCX, NUP37, NGFR, LPCAT2, GABRB1, APOE, LRGUK, PTGES2, INPP5K, MAP7D3, RRAGD, C1QTNF12, FZR1, ZDHHC2, KANK1, GJB2, SPINT3, ANG, UFD1, RASAL1, GCSAM, SPTBN4, OR10D3, AIM2, H4C9, ARRB1, NDUFS5, ADCY9, GRM2, ERCC6L, OXCT1, TSC1, SFXN5, ADAM10, OR2AP1, CRMP1, CD38, CUL5, TBC1D3C, FABP5, NMNAT1, OR51B4, UTP15, SLC40A1, RP1, WWOX, SLAIN2, PRLR, CYTH4, OR2A2, ZNF611, PAWR, CHAF1A, APLP1, BID, OTUD7B, PCBP2, CAMK2A, FPGS, IL21, TRPV2, ASPH, FBXO8, ZZZ3, CBR3, CCL3L1, PDE4B, LRRC4, TLE5, ALG13, HOXA11, ALOXE3, SIRT4, DRGX, FGFR3, OTX2, CPNE9, CDK19, GSN, NDUFB7, LCE1A, CHTF8, ROBO1, NR2C2, HSPH1, GMFB, ZW10, ATP8A2, TDG, GNAS, MMP25, NLGN3, GAL, ZBTB4, IPO5, CD36, FETUB, ATG7, COASY, LEFTY2, TRIB2, STK3, UXS1, TEFM, PRKAR1A, MAZ, LBP, GNAT2, CASP3, CFL2, EPHA3, SSTR3, EGFR, ARID3A, PRKAR1B, ATRIP, CCK, ERLIN1, KLF17, ERBB2, ANXA13, MAGI3, WDFY1, MAPK10, MRAS, ENPP2, EDN1
Column: pone.0200003.s006.txt--Unnamed_893

Genes (152): AGPAT3, PHB2, TRIM67, EGFL7, PAPSS1, BMP4, CACNG5, NCOA4, RPL12, GFPT1, RNF40, SIRT2, AKIRIN2, BAG6, SMAD2, PAQR5, SERPINA6, ACVRL1, ESR1, S100A10, SART1, CCNQ, CD180, AVPR1A, HMGB2, ACADM, LY86, PREB, MNAT1, ARID4B, OPN1LW, ACAA2, USP17L7, BBS2, RAP2A, COMMD1, VAV1, AKT1, ERGIC3, CRYGD, NAGK, SRSF10, RNF180, BCL2L10, CCL4L2, NTF4, PIK3R4, IQGAP1, PRDX3, SELE, PSMC3, CALM1, BCL2A1, PGP, SOD2, VAMP7, PPP1R13B, YWHAB, CLIC4, PLCB1, RARB, CKMT1A, DDR1, PPP2CB, ACSM6, WLS, SLC39A10, ITPR3, OLIG2, RPL36AL, NFIA, ARHGEF15, TCIRG1, TRPC4, EFNB1, MYD88, AMOTL2, RFTN1, OR7D4, BTD, DNALI1, CAMK2B, DSCAML1, SLC12A1, SEZ6, BRDT, CHRNA5, SLC46A1, PGM5, APP, TBC1D32, MYH11, E2F8, SLC39A6, KLHL5, PTK2B, RAMP3, CLASP1, PYM1, GSTO1, GRIK3, FER, COL1A1, RDH5, OGFOD2, ITGA1, CTNNB1, CXCR4, BIRC5, OCSTAMP, GRK4, PURB, SLC22A3, TEKT3, LLGL1, ANKRD2, MOB2, FIG4, DBF4, TACR1, CAPN3, LBX1, OR5M8, SLC25A25, MADCAM1, ATP2C1, MICAL1, MAFB, TTBK2, NWD1, CCKAR, RAD50, ARSD, AP3B2, NGEF, ALDH1A2, DISC1, PAX6, HERC5, POR, RAPGEF2, ERCC3, LRPAP1, TRAPPC1, SLC9A1, RBMX, PHB1, CCL3L3, LPAR1, GNG3, ARNT, MAP3K13
Column: pone.0200003.s006.txt--Unnamed_894

Genes (147): DYNC1I1, DCK, VPS53, TRPC4, FRS2, NMT2, PTTG1, R3HDML, RFPL3, TRMT1, ATP8B1, ICAM5, LMOD3, SHC2, CD34, TAX1BP3, DBNL, PPP1R15A, ZNF280C, H4C6, GALR3, ADH6, LHFPL5, OXT, WNK1, GBP1, U2AF2, KRIT1, KRT1, PRKDC, MTPAP, UBE2Z, RORC, XRCC3, MARK3, IFI30, SPNS2, NLRX1, RACK1, PREX1, AP2A2, DERL1, G6PD, ANP32A, GAPDH, SNF8, DGAT2, PITX2, E2F1, IKZF4, CLCA1, ETNPPL, TMEM67, GSTM4, VPS33B, TMIGD2, GADL1, TSN, UNC13D, FZD5, PTER, USP13, CCKBR, IFNL1, COQ2, STX1B, RAMP1, FGF7, IP6K1, CBX6, ASCC1, CLDN12, PTK7, TNFRSF11B, DCTN2, SMPD4, TNFAIP3, ARRB1, CARD8, SLC25A37, RRM2B, XDH, WNT1, OR52N4, SYTL5, HMCN1, CMKLR1, COPS8, TAF7, HSD3B2, UBE2L6, USP16, KCNQ2, BRS3, APBA1, STRADA, SCG2, SLC60A2, ATG5, SPTBN2, TFDP1, RTN4R, VAX2, ADD1, COG6, RAB18, TRIM5, AGTR2, MASP2, NPHP1, RNASET2, PCCA, FNBP1L, PPP2R1A, EVL, TERF1, PRDX5, PIK3R2, CCL26, XPOT, CCDC28B, MPV17L, CAND1, TULP1, HCAR3, RHOB, FHOD1, TICAM2, SAMM50, TMBIM1, NBL1, CATSPER2, OR2AG1, HERPUD1, ACLY, TLR6, NRXN1, SLC9A1, WASHC1, MAPK8IP1, TP73, ADRA2C, SNX9, ZFAND2B, CTSA, ZRANB2, EFEMP1
Column: pone.0200003.s006.txt--Unnamed_895

Genes (146): NCKAP1L, AMPD1, RNF40, SNX11, UBB, OR1E2, KCNK13, NPM1, IL22, KITLG, EIF4E2, MITF, SDCCAG8, PATL2, NUP210, PTH, SENP2, H4C2, PHF20, SREBF2, GPR173, BRMS1, WNT3A, ENTPD5, PAK3, HSD17B7, RAB5A, JUN, CFAP126, RNF8, KATNA1, SLC22A12, PAX2, PDCD6IP, KNL1, CALHM1, NF1, FUZ, SLC6A13, ONECUT2, CCL21, GPR85, CCN4, IFNA2, SNX1, CX3CR1, ELK3, SGK1, CCL14, PTGIS, SHC3, STIMATE, TNFRSF10A, SRPRA, PNPLA3, TXN, H1-4, ATP2B1, BDH2, VMP1, PRMT2, ELOC, PBLD, PI4K2B, PHLDA1, CPEB1, GNA15, GPS2, PROK1, PDLIM7, FIG4, TMOD3, SOX4, FBLN1, IFT20, PRKRA, ACSL4, FOXO6, ADAM9, SLC19A2, RAB43, LIF, SMARCB1, SPOCK1, ACOT13, FZD1, SCARA5, IFIT1, SHOX2, ALDH9A1, BPIFB1, GNAT2, HORMAD1, KIT, MRPS14, ENAH, RUSC1, IFNA5, CERT1, BCL2L12, CRB3, PRPSAP1, FES, AR, UPK1A, NLRP3, B3GNT3, EPO, GJA1, MAX, SNTG1, ADRA1B, KIF5A, GFI1, OR13C2, HNMT, SFI1, CNP, ABCC9, OVGP1, RBM42, DNAJC9, TOPORS, NDUFA7, MARS2, SPTBN5, QSOX1, FAM131B, LAT, ITPR3, NCOA1, YOD1, ITPR1, PIK3R4, PML, ZNRF4, GOLGA6C, CHMP5, NDNF, PI4K2A, GSK3B, MICALL2, ATP6V1E2, DAZL, GRIN2D, EGFR
Column: pone.0200003.s006.txt--Unnamed_896

Genes (147): ATG5, CARTPT, UVSSA, ADAMTS2, THG1L, IL17RB, IL15, SKI, OR10A4, PJA1, AK1, ALG1, MELK, ZBTB1, PLD6, PPP1R37, TRPA1, RGS20, WNT5A, ITSN1, PLA2G4A, KCNJ11, WDR43, ALOX5, FGF1, NTF4, KRTAP13-4, KAT2B, SDC1, FPR1, ARHGEF5, PAPLN, TAS2R46, NCK2, CRPPA, PODXL2, GPC4, NR4A1, ATP6V0E2, IFT172, PSMA7, MEF2A, ABI3BP, AGRP, DMGDH, ARFGEF3, RCOR1, SLAMF1, GJC1, CDC42, DYNLL1, HRG, BIN2, ESPL1, S100A6, C8B, TMEM208, PTEN, RPS6KB1, FGD3, NLRP10, CSGALNACT1, HCST, LIPJ, ASAH2, SRR, BNIP3L, IL17RA, MTBP, CRH, TRIB3, PDGFD, RAPGEF3, ATF5, TYR, GLRA3, GAN, HHATL, ZNRF2, MAP3K12, SYCP1, ZNF784, NDUFA13, PRKAR1A, SERPINB6, ATP6V0E1, BTC, PIAS1, BIRC7, TLE1, CASP4, ART1, AGT, KCNIP1, KIF20A, CENPU, MICU1, BCL6, CHADL, GABRB3, EGF, SCN2B, NET1, SHFL, PLCL2, PTK6, CAPN3, DENND4A, RACK1, GMFB, TNC, OR7A10, OVOL1, RAB5B, SUCLG1, CRAT, CD47, HMOX1, ADAR, GOPC, RAB27A, OSM, FFAR4, IFNA14, KLHL8, CD200, NUMBL, SKP1, CREM, SDS, CYFIP2, PITX3, SMARCD1, COL5A2, SLC16A10, RPL12, EPS8, TOMM20L, BHLHE41, SLC1A3, IL27RA, LTB4R2, FGF10, EML2, NEUROG1, CAPN1, SQSTM1
Column: pone.0200003.s006.txt--Unnamed_897

Genes (145): RAB8A, BRAF, CXCL11, MED1, STK11, KLRF2, OR1L8, CRP, CHRM3, RASA1, NPHP4, SNW1, HSD17B13, SNAI1, CD200, HSPH1, MBNL2, ULK3, CHMP2A, CDC5L, RSAD2, BCAR1, ARHGDIB, ADRA2A, HEYL, MLPH, FEZF1, PSMC6, WNT3, MAP3K15, RASGRP1, GADD45A, HMGCS1, RANBP3, PSME4, H1-6, SH3KBP1, KALRN, TENM1, ULK2, KCNS3, CAV2, WWC2, CALCA, SNCA, PRXL2B, UBE2L3, DEFA5, ARID5B, CDC50A, DPYSL2, NUP205, NT5C2, APOA1, DLG2, MAPK14, MAP2K2, PIDD1, SPP1, HTR2B, MACF1, GDF5, RASA3, RPS19, BAX, ANKIB1, RNF43, FTCD, UBE2C, PTPRK, PIGZ, PSMD5, PRPSAP1, DNA2, CCNB2, PPIB, SNRPF, PSMA7, HSBP1, GK2, SLC1A3, SFRP1, MRPL49, CDK1, TBC1D32, HAUS2, PLAAT4, P2RX3, EVI2A, SNCB, CUL5, CHFR, TAF1, FGFR2, MYO1A, SKA3, CACNA2D4, PRAMEF6, TSHR, PSMD3, BAK1, PDE6G, PROX1, NCF4, ENTPD2, ENO2, HYAL1, ALDH6A1, PLN, ADRB2, CD24, IFI30, FAP, CHRNB2, ZNF382, FKBP5, ANAPC4, AKAP9, PAK1, MAOB, OPRM1, TUBA1B, KCNE5, RNPEPL1, CREM, CD36, LRSAM1, CCDC88A, CHUK, ARPC3, PML, LEFTY1, DICER1, IFNG, MRPL42, ESCO2, OR4K1, SETMAR, SAMHD1, BIK, MYC, SLC25A21, HIC1, AVPR1A, TRIM62
Column: pone.0200003.s006.txt--Unnamed_898

Genes (149): RAB30, LYNX1, ZNF706, RAB29, SOX2, A4GALT, GDF5, HTRA2, CCL2, AKT1, TUBB1, CMKLR1, NYX, TEF, EDA2R, PLVAP, VAMP3, HCN4, EDEM1, PANX2, ECPAS, STX4, ZNF280A, HBS1L, TTLL11, RNF139, SEMA3F, GREM2, ARHGEF10L, TNFSF12, LPAR2, HCK, TESC, SSR3, SLC19A2, MOV10, CPE, ROCK1, C5AR2, PPM1D, FIGNL1, GCH1, ICA1, ZNF385A, OR1E1, ITGAL, KIF4B, DPYD, PKHD1, VPS41, PINK1, PRKCD, YAP1, CSDE1, BET1L, HDAC1, ANXA1, ADCY5, FMR1, CDC5L, TPX2, SLC35F6, INHA, GRIN1, UBE2D1, COASY, EP300, GPC6, ZXDC, PRKCA, DNMT3B, CTSB, TNFRSF4, ERCC6L2, LRTOMT, RELB, IRF6, B3GNT7, OR6J1, EIF4A3, FKBP1A, SH3GL2, NOG, CEP250, AQP6, OR13C8, ULK1, TIMP4, PSMD9, ARPC5, PCDH15, PECR, COPG2, GRIA1, RBM15, CRY1, PTBP1, RTP4, MTHFSD, THBS2, LILRB5, ATP5MF, SLC25A24, PSMF1, GLRA1, GNL3L, DGKK, CACNA1B, CCNF, ZDHHC8, PDGFRB, NR1H4, SERINC2, F2RL3, LPCAT1, HGF, BNIP1, NDUFB3, TIMELESS, SMPD1, GMFB, ATN1, THBS1, ADCY4, ACVR1B, FGF23, DLG2, CCDC88B, NDUFA13, DUSP9, KLHL31, LTAP1, PMF1, RUVBL2, FGFRL1, TNFSF14, CXCL12, NCAPH, SH3BGRL3, PDCL3, CARNMT1, FCER1G, SKOR1, SMARCA2, SYNE2, PRMT1, SFTPB, NFE2L1, ST8SIA2
Column: pone.0200003.s006.txt--Unnamed_899

Genes (146): DCXR, HNRNPU, WNT7A, CXCR2, CSF1R, B3GALT4, OBSCN, NRG1, NUSAP1, CLASP1, ARFGEF1, PSMD11, ACKR5, GBP5, SLC18A2, TEX38, STARD10, GPC4, SNAI2, TPCN2, RCC2, PSMB6, SPAG11B, LIMK1, UCHL1, DDX47, ITGA8, CCL11, NLK, JPH2, C6orf89, SLC25A25, SFRP1, SMARCD3, TAAR5, HLA-DQB2, CHRNB2, PSMD8, TAOK3, SIRT1, CYBB, IRF2, PAPOLA, FES, ARF1, FLI1, NCSTN, YEATS2, MEF2D, ELF2, ADCYAP1, TRIB2, JOSD2, SIM1, FGF22, APOO, IL1RAPL1, GPR155, SPRTN, LRRC15, PGK1, AKIRIN2, OR1G1, SRSF6, ENG, LSM10, SLC51B, EFNB1, PLN, UPK2, OSCP1, ZFTRAF1, SULT1B1, RGS17, GNG2, POU5F1, TRRAP, RNF145, SENP2, HSPA1A, HSPH1, FBXW7, DVL3, RPL37, SPRED1, RPS15A, PICK1, CHRNB3, LCN12, TNFRSF21, ALPK3, CTC1, RAB29, RFX3, ECT2, EXOSC8, ZBED1, CRIM1, SOX17, PARK7, OR5AL1, ALDH1B1, OR52N2, TERF2IP, NEUROD1, ZNRF2, BCL2, SACS, SRC, TNFRSF1B, TIMP4, AUNIP, NEK10, SPINK13, CNTFR, MYH7B, LGR6, CYP11B1, TRAPPC2, ARHGAP11A, SGCA, PTGDR2, MRPL44, CHMP3, MNAT1, TLR4, KCNMB3, BACE2, PIK3C3, AP3B1, OR52N4, CHID1, DIAPH1, ANK1, BLOC1S6, KIF23, MED4, ROS1, RPL36, STK36, ERCC6, MTNR1B, PDGFB, KCNJ11, H4C4, SNX8
Column: pone.0200003.s006.txt--Unnamed_900

Genes (146): SRC, GJA3, FCGR1A, TLR5, S1PR2, RTEL1, MAP2K3, COG5, MRPS26, NPEPPS, ZBTB1, CEP83, TIPE2, CARD11, SEMA6A, SEMA5B, ACSL4, SPAG6, ARRB1, PSMA2, SIL1, ROBO2, STING1, NR2E3, PAPOLA, SYF2, AP2A2, SCAI, PSMD10, PPP3CA, STS, SLC26A8, ATP5F1A, RAB14, KCNN1, CENPF, ST3GAL5, FOLR2, DSCAM, SIAH2, GET4, ADIPOR2, CD200, GNG13, F2RL3, UTS2, SERPINB1, TCIM, CMKLR1, IL1R1, PTPRO, ATL1, SOX14, PSME2, CAB39, IFT81, GPER1, NRXN1, STAT5B, AURKA, OPA1, SERPINB2, PICALM, TRAPPC9, HOMER1, PHACTR4, NUBPL, CBFA2T2, DDX5, ATOH1, RAD51, PSG2, SHROOM2, ZBED11, RAB19, CTSC, CDC42BPB, SVIL, PRPF38B, GCLM, GP1BA, LGALS3, TESK2, TPM4, HIRIP3, PIH1D1, PAX2, ARID4A, IL2, SSTR2, NPPC, TERF1, RPL5, CD6, ANTXR2, PACSIN1, RCOR2, UBQLN4, CYP1B1, SHC3, TGFB1, TEX101, INS, SEMA3F, ZSWIM9, ARHGEF1, HMOX2, JAK1, PNPLA3, MRPL12, SYT2, PLA2G4C, SPPL3, RAB27A, PDGFD, RANBP9, UQCRC1, ISCA1, KTN1, ITGB1, SORL1, HEPACAM, INHBB, MAST2, RAPGEF4, APOA5, SS18, GRHPR, HLA-G, OR7D4, ARK2C, SLC25A1, PLA2G4A, ANKFY1, CDH1, POPDC1, CUL9, ATMIN, MAT2A, CCND2, MGLL, TXN, CHAT, LYN, TEC, PIK3CA
Column: pone.0200003.s006.txt--Unnamed_901

Genes (140): HCN2, FIG4, NCK1, HTR2C, SHARPIN, PSMC4, SBK1, OASL, STN1, MEF2C, TIPRL, CPT1A, RFWD3, CYP3A7, SACM1L, STXBP5L, CTPS2, RAB11FIP5, SHC1, SPON2, STX2, BCL2L11, ARF1, CXCR3, IGSF6, LRRC46, ALPI, AIMP1, BMPR2, PEG10, JUN, KIF18B, MTR, PLAC8, IGSF9, TBK1, ATP8A2, RTF1, RPS6KB2, CAMK2N2, SORL1, KCNK9, OTOR, NDUFB9, STING1, AP1G1, SSX5, CXCL12, FAM3C, ACAN, DGKI, OR5AL1, PCSK9, AUNIP, MB, CTNNB1, FBXL3, SAMD4A, MOGS, PNPLA6, CCDC116, JMJD6, SDC2, UBE2D3, MBD4, NRIP3, VPS26A, TAMM41, TP53, PSMB3, KLHL14, NPC1, ROGDI, B9D2, OVOL1, BCL11A, PTPN2, APOBEC3B, PCYOX1, USH2A, EDEM1, MMP9, BBS7, ADGRE3, OR4Q3, TRIM32, RAP1A, AKAP1, BMP4, RPSA, DEFB103A, RAD51D, CLIC1, CDK5R2, INPP5D, PTTG1IP, SEL1L, TOR1A, SUPV3L1, ITGB1BP2, GRIA2, COX8C, H3C2, PIK3CB, MMP20, PIK3R3, CD40, BRWD1, FERMT2, DGAT2, USP8, FGF10, RAB22A, TRIM29, AP3M2, FDX2, NAPB, VDAC1, S100A9, HMX1, PDCD4, GNB3, ACSL6, SLC16A3, ELP4, KCNA4, HACD3, CCL3, C1QBP, SLC9A6, HDLBP, RIPK3, TUBA1A, PML, TAP2, SFI1, WDR5, APOC3, SLC30A8, HSP90AA1
Column: pone.0200003.s006.txt--Unnamed_902

Genes (142): MAPK8, CEP44, PSMC5, RNF212, PTK2, GPR179, SPEG, APOA4, CPNE1, IFNL2, NFKB1, CHD4, ATXN10, CD40LG, IFNA6, PSMD3, CAMK2A, RAB3A, TLK2, ESR1, ATP5IF1, RAB8A, DDX3X, PSMC3, EPPIN, ARRB1, DROSHA, ARHGEF26, OR2H1, NR4A1, MAPK8IP2, CACNA2D4, EFNB1, STYK1, CASP4, TIMM17A, USP47, SACK1H, CDK9, SOS1, ATG7, SNX7, MCC, ALK, IFI44L, DDX20, BMP3, CSNK1D, NPHS1, KIF4A, USF1, HHLA2, TUBB1, SLC47A2, B4GALT1, GHSR, CUL1, PDE9A, HDAC8, CYP27B1, TGFBR2, RASGEF1B, SSPN, MED12, ARHGEF2, NDRG4, ITGA5, RAPGEF1, EPHA1, NRXN1, CDON, B3GAT3, DIPK2A, SRSF5, ATP5F1D, SNX30, CCL17, F9, MGLL, DTYMK, GRIK3, TBC1D8, CASP3, NBL1, DACT1, MIS18A, GFRA3, SLC25A11, PRG4, CHMP4C, EEF1A1, FLG, POSTN, PDPR, CALHM2, AWAT1, HLA-DQA2, REST, PHF1, APOE, MKKS, PTK7, SPNS2, PLA2G4C, HPN, ADCY3, LPAR2, P2RX7, MITF, NDUFAF2, ALS2, DBX2, KCNQ1, MUCL1, CHRNA10, GSK3A, UBR1, ADSS1, DYRK2, ERMN, TENT2, TNFRSF4, PPP2CB, CRHR1, SDCBP, AP1G1, GABARAP, BCKDHA, EPM2A, CIITA, DIMT1, ATMIN, SLCO1C1, TBC1D3H, UBXN2B, HNF1A, ADGRB2, ADD2, SUV39H2, SLTM, LCP2, TPR
Column: pone.0200003.s006.txt--Unnamed_903

Genes (144): MYO18A, NUMA1, C2, COX8A, CRLS1, CD44, BPNT1, PNPLA8, TENM4, LBX1, SMAD2, GALNT9, PRRX1, DDX3X, SDHB, KAT2B, ATP13A2, CORO1C, CNGB3, SNCG, EVI2A, NUTF2, PLAGL2, IRAK1, TBC1D12, NR5A2, AURKAIP1, FNTB, PFKL, CAV2, P2RX4, STXBP5L, PSMB1, SDC4, LRRN1, VLDLR, CHRM3, GPA33, SPIN2A, CAMK2G, FOXC2, RPS7, SPEF2, TTLL5, UBXN7, SSTR4, TADA2B, DAB2IP, RPL23A, HDAC7, SNX10, INHBA, RTN3, GJA1, SOX10, TNFRSF10B, EPAS1, ID1, PRKCB, DPEP1, UFL1, DHPS, AMOTL2, LHX4, NSF, MRPS6, WIPF2, AICDA, OGT, FLT4, AGT, MTCP1, DSG4, APOBEC1, HDAC8, FKBP15, CABIN1, CCKAR, MTHFR, PHF21A, SOX11, CRK, PINK1, SLC20A1, NTRK2, NEDD4, ZMPSTE24, TMC1, KRT32, FYRD1, NOCT, TSSK2, HLA-DRB5, P2RX7, RETN, OVOL2, SREBF2, ITGB1BP1, RAB40A, IP6K3, LEFTY2, NRP1, HGF, SASH1, LRRC4, CXCL9, SERPINH1, EIF4E1B, INSR, TLR5, STX11, EPHB1, DAG1, ADAMTSL5, RPE65, PANK3, ARHGEF2, CCR9, PRELID1, PRAMEF7, DPY30, DOLPP1, GATA2, CDC27, PDE3B, NIM1K, UQCC3, DNAJA3, CYP27B1, SLC3A2, MYL5, EIF2S1, STAT5B, ATP5MC2, PRKD1, ELAVL1, LCAT, BAK1, PSMC1, MYB, RAN, DOCK4, TRIP10, FBXO40
Column: pone.0200003.s006.txt--Unnamed_904

Genes (141): CCL26, FCHO2, SH3GL3, SEMA6C, ETV1, ATG14, TRAPPC6A, CASP8, RAP1A, AMBP, ENG, NTF3, PLAUR, HBS1L, SAXO6, FGF19, ATCAY, HDAC8, KITLG, MSH5, RBBP4, ADCY1, AKAP6, HLA-DPA1, HOXD10, NFXL1, CRMP1, ABL2, SRGAP2C, NOTUM, NUP35, LRP4, PBX1, TERT, CSN2, RNF34, SLC25A19, AP3M2, USP24, HFE, BMPR2, MRPL21, ATP6AP2, EPHA3, AGT, OTUD7B, NFKB1, HPCA, MC2R, SOCS4, CUX2, ADGRF1, JAM3, CSPG5, GALNT1, OPRK1, DDX25, COL8A2, PTGER1, SH3GLB1, DAPK1, CCNT2, FLNB, ATP8A1, UPK2, NUCLEOLIN, SLC6A20, BAD, CALR, STAR, GSTA4, NAPA, GABRR2, P2RY13, MLXIPL, RHBDD3, SIN3A, NAALAD2, ATRX, CACNA1H, ANGPT4, CSK, ECI1, FGG, JAGN1, GTF2H3, BMAL1, NAPEPLD, MMD2, STT3B, ST6GALNAC4, IRF3, PRAMEF20, ICAM5, TRAF6, PRKACB, PLEK, FCF1, RANBP17, NUP155, IGSF8, OPN1SW, NABP2, RAP1GDS1, KIF4A, CEP128, SCRIB, RNF40, CIDEB, RBMY1J, CDKN3, SYNJ1, VPS37B, LTB4R2, CIRBP, TBC1D14, STK38L, HTR2B, TEAD2, CAB39, PSMC4, LRRC66, PLCZ1, HSF4, NRP2, TNFAIP1, PTH, ARHGAP21, TAAR2, CMA1, MTAP, POGZ, BIN1, MICALL1, SLC25A26, RPS6KC1, PCDHB6, PCYOX1, WNT10B, TMEM39A, EMC1
Column: pone.0200003.s006.txt--Unnamed_905

Genes (141): NPRL3, PRKCD, MYO1D, NRP1, ZFYVE1, ARPP19, SLC2A1, SPTLC2, UNC5A, PIP, PKD2, EIF2AK4, SPDYE5, GRM1, AXIN1, PTCHD1, PRAMEF5, RPS27A, ATP1A1, PI4K2A, ZC3H12A, ZKSCAN7, SSTR3, AZIN1, MUL1, AP2B1, TEK, ZPR1, FXYD3, GOT2, PAK3, LAMA3, HIF1A, DMD, GPCPD1, TPCN1, SDS, IL18R1, SRI, TINF2, CMA1, LCE1D, PPP1R3B, PFKFB1, TRAF5, TRAK2, HELQ, MAP2K3, AJUBA, BNC2, SCRG1, SLC25A19, CDK5R1, ADCY2, DDX39B, FGR, IDE, HDAC3, PIGR, OGDH, CHMP4B, KRT78, IFNA10, PKIG, ERBB3, CCL3, ATP6V1C1, RAB31, ARHGEF5, WDFY2, IFT80, CTNNB1, ACVR2A, RAB8A, TNKS, PDGFRB, ERBIN, ROCK1, NOTCH3, ARFGAP1, MRAP2, TRMT10C, FAS, PKN2, AUNIP, CYP17A1, PDXP, BICD1, CERS6, PSMA3, USP33, ATP1B1, CCNL1, GSK3A, GPR55, MAP1LC3C, GPR173, CRELD2, IFT54, ERH, ANG, TNFRSF1B, RBP2, ACTG1, TLR7, MYPN, SRF, LRRK2, ASRGL1, TRAPPC5, YARS2, PTGES2, SPOCK1, SLC67A1, TAF9, HMGN5, MED17, SHPK, ARF4, FOXE3, OR5L2, CDK4, SLC24A5, DNAJC15, TNIP1, RAB17, FZD10, SEC24C, KDELR1, PPARD, HAUS2, ACD, GJB5, RABEP2, TSSK4, IDNK, RPS6KA4, CXADR, AP3M2, CRH, MED14
Column: pone.0200003.s006.txt--Unnamed_906

Genes (136): SMAD1, UCHL1, BAZ1B, MYCBP, GPR50, MRPL12, LILRB2, GLI2, RGMB, B9D2, GMIP, ALDH3B1, ARID4A, GCDH, OR4A47, KNTC1, REST, ATP5F1D, COL4A3, ARAP1, TLX3, ARHGEF15, LIMK1, SNX9, S1PR2, TCP1, GPR179, PDGFRA, TNFAIP3, CCR6, GTF2I, RPE65, ITGA3, KDM1A, RHO, IRS2, ADAR, NFATC3, SLC25A32, EIF6, ATP5F1A, ADRA2A, PAX5, SGK1, GRIA1, SAR1A, DRD5, OR52W1, STMN2, RBPJ, CAMK2N1, PLN, ATP6V1H, SQSTM1, FLNA, TNFRSF1B, UBD, PPP3CB, LAMTOR5, NLGN1, UCN2, PRKAR2B, PRR7, FGF8, IL1B, YBX2, TRIP6, TAS2R19, CRNKL1, SDCBP, NUDT16, ATP6V0D1, UGT2B11, TNR, LAMA5, ANXA8, YWHAB, WFDC2, SOX15, PRKD3, COX8C, PTGIS, ADAMTSL4, PAX9, HES1, TBX6, YARS2, AURKA, SCOC, ADGRA2, CLDN19, BDKRB1, PSMD10, CHORDC1, VDAC3, SLC5A5, BMP6, UTS2, ACADS, PTGR2, ABCB4, ASCL2, MED1, B3GNT2, RNF214, PRDX3, TGFB2, GATA6, MYB, CACNG3, CERT1, ISG15, MAGI2, GAPDH, KIF4B, RAB27A, CLU, NRBP2, SLC25A14, PFKM, C1QB, RARG, FGA, RGL3, IGF2R, FGF4, PSMC4, JAK2, CD93, CEP57, USP6, UBC, TLR3, OGG1, SDC2, HSPA5
Column: pone.0200003.s006.txt--Unnamed_907

Genes (142): GNG3, ANGPT1, UNC119, SMARCE1, ATP6V1B2, MLXIPL, LEP, CACNA1A, SFRP4, GPR19, PDIA4, DUOX2, CASP3, NDUFV3, GABRA1, AP2S1, AP1S3, ACVR2B, CARMIL2, ABI1, ZNF462, SERBP1, DUSP16, MYH10, PLA2G3, APOE, ENPP3, UTF1, CHMP4C, AIM2, MAX, PSPN, CDKN2A, APOA4, OR6Y1, ISYNA1, SEMA6A, SERINC3, OR52A1, ATP1A3, RABIF, KIF3B, PPP1R16B, UCKL1, RAC2, ERGIC1, CD4, BRK1, URI1, PHB2, PALM3, WIPF2, TNFRSF11A, SUCNR1, PRDX1, ZNF782, SLC3A1, IRF4, OLA1, CERS2, RNASEH1, GABARAPL1, RAB4A, IKBKE, SLC1A2, SYNPR, SLC22A2, PDX1, MYL3, OR12D3, CRTAM, MCM7, TSPAN32, ATL1, GPS1, ST3GAL3, FCER1A, PANK3, TEAD1, MEF2A, HSF2, PTPRK, DLL3, ATP6V0E1, TBX3, CDC42EP3, PDGFA, RPS6KA5, GLP2R, CAD, XBP1, OBP2A, DUSP3, ETS1, GPRC5B, SIX3, ATP6V0A4, PIK3R1, NCLN, NOL9, BMAL1, TPX2, RPS6, MMP17, NDUFS3, SNCG, PSMB4, TRIM46, CALM2, S100A13, RIC3, TLR4, SPDL1, TF, WDR6, PRG2, OR11G2, PACSIN1, RELA, FKBP1A, PCSK9, SACM1L, DMRTC1B, NUP42, RNF34, EVI5L, PFKM, JPH2, ING3, BCR, ITGA6, OPRK1, MSX1, GBP5, WNK1, PPP1R13L, TNF, ADAM10, AGO4, PRKACB, MNAT1, FYB1
Column: pone.0200003.s006.txt--Unnamed_908

Genes (142): SMAD4, P2RX4, GALNT2, YEATS4, ERBB4, PTPN23, GP6, USP19, TMEM64, SFRP4, UGT1A7, SEH1L, OBSCN, MPHOSPH10, SPRR1A, ANXA1, CHCHD2, INTS2, RBBP8, AGAP1, MAP3K13, EIF2A, PTK7, SMPD1, ZNF488, CDC50A, CHMP5, SLC5A1, EDNRA, KIF4B, PTPN11, PPARG, PLD2, NPTN, FRS3, ANKRD28, HERC1, STX19, ATAT1, GRK2, COL28A1, PRKAA2, CSPG4, INSIG2, IFI27, WWOX, PLXNB1, MSX2, TAMM41, HMGB2, ARRB1, ID1, CALM2, TECTA, ZNF831, SAMHD1, IGF2, ADGRA2, TBXAS1, RBPMS, SDCBP, ARHGAP31, ATP6V1E2, CCNB2, TOPORS, SORD, PANX1, SPHK2, NTN3, PSMB10, RNLS, CTRB1, INPP5F, CLK3, PDE8B, PITPNC1, MET, PLSCR1, HTR5A, CELSR1, KLHL20, TEX11, NLRP1, AKT1, CFAP96, KLRF2, OTC, CDK2, BACE1, NDP, B3GNT8, PPP5C, OR1E2, RAB9A, DZIP3, NACC1, PHKA1, PEX7, CTSG, CHRM2, CHL1, GABRG3, OPN4, FGG, DOCK6, NOXRED1, TRIM42, HOXD8, EZH1, MYC, IFNB1, ATP6AP2, FABP1, SLC16A3, HSPB1, ATG9A, EIF2B1, CCKAR, ELF5, SYPL2, MTA2, CER1, ILDR1, GJB7, GRIK5, TINF2, PPARGC1B, AIMP2, STOX1, ACADM, CENPE, SLC9A4, VPS18, TNFRSF10D, EDN3, RARA, MRPL39, INHBA, SART3, SREBF1, PFN3, PSMD4
Column: pone.0200003.s006.txt--Unnamed_909

Genes (143): ABCG1, CLIP3, SLC45A2, TNFSF14, CAPN6, FCER1A, ADGRB1, IPO11, PIK3R5, GRIA4, HNRNPA3, XBP1, HSPA1B, HIF1A, ATF3, ADCY8, NT5C2, EP400, CSNK1A1, DRD4, ALDOA, ERBB4, ILK, P2RY1, RAB5B, LHX5, PRSS3, PDXDC1, RIPK2, TOMM70, PLA2G6, COG2, RAN, EIF2AK3, PIK3C2A, H3C7, HAUS2, IL7R, SLC39A6, TNFSF12, RAD23A, PYGL, CLPP, CXCL11, PPARA, MAPDA, TGFB1, GDPD5, MLLT1, HAS2, SLC7A1, COQ5, JAGN1, HS3ST3B1, RPTOR, ARHGAP40, DRD1, ZBTB49, SLC39A1, BRD8, TUB, TSPAN12, OR11H1, INO80, MYH9, SYNE4, COMT, PTPRN, ATR, HNRNPC, APOBEC3D, GMPS, CEACAM1, CLEC5A, RBPJ, RAET1G, PLCE1, WNT10B, WDTC1, TNFRSF10B, CNBP, MLH1, TPR, ABCC4, KMT2A, CIMAP2, MMAA, GEMIN4, WASF2, LRP4, GSDME, BPTF, SGK1, IPO13, AMBRA1, SPAG9, NUP93, UCHL1, BARD1, PTPN6, ARTN, CDHR3, CCP110, PDE6C, HSPB1, SLC43A1, LIMD1, NDUFA2, MAD2L1, APOA1, EEF2, RHOC, TXNDC12, PJA1, STC2, TXN2, AP1G1, LRRK2, PTCHD1, GDNF, C5AR1, AGR2, CDNF, CHRNB1, H1-8, DNM1L, CD40, DGKK, ZBTB16, CFHR3, GNG8, EDNRB, CDK10, PPM1A, CYGB, DOK2, SERPINB3, AMZ1, AAK1, ELMOD1, UFL1, NCKAP1L, H2BC1
Column: pone.0200003.s006.txt--Unnamed_910

Genes (142): RTP4, RHEB, SDR16C5, ANG, INHBB, TAS2R19, LACRT, IFNG, SYK, GRB2, ILK, PTAFR, MED4, DDX28, GMPR, HRAS, ADAMTS9, GRK4, KLF2, NLGN2, GIPC1, TATDN1, ATP1A1, TP63, MTERF3, TGFB1, NCBP2, PLCG1, PLEKHG7, TGFBR3, RABIF, OR4Q3, PTPN2, GBA1, HVCN1, UPF1, BMPR2, ANKLE2, ITGAX, LMBRD1, RSAD2, KLHL14, CRTAM, CD44, ALG2, UQCRC2, SLC35D2, DZIP1, APC, MEX3C, SYT10, CDHR2, ANO6, STX4, AMOTL1, RIPK2, MESP1, PLCE1, CLVS1, ARHGAP22, ATP5F1E, KAT6A, G6PC1, MALL, GPR63, SLC34A2, NSUN2, GNAT1, ARHGEF2, UBE2Q2, SNX10, RCAN1, SLC30A8, GNAI2, AGTR1, CRY1, GPC3, INHA, BMP2, ASPN, TFIP11, KCNQ1, ETV3, DLG1, GNAQ, RAB3D, ADAM30, CSNK1G2, ICAM1, CD151, EPB41L3, DMRTC2, BCL11A, ATG4B, CA7, F3, CHAF1A, ESPL1, PPP1R3F, MICAL3, PER2, CDK5, NLRP6, GATA3, UBE3C, PICK1, DICER1, SSRP1, DYNLL1, ALG8, TRIB2, IL18, GAPDH, HNRNPA1, APOC1, EXOSC9, CXCR1, NTSR1, SLC12A7, P2RX4, NRP1, ABAT, GABRB2, TAF9, CXCR4, GPX1, HSCB, WDR36, NAMPT, HTR3A, AMHR2, VRK3, ARHGEF6, CDK1, IPO7, NOX1, NCOA1, GRXCR1, VAMP2, SERPINB8, TRAF1, FOXO4
Column: pone.0200003.s006.txt--Unnamed_911

Genes (142): DOC2A, KCNJ1, BRK1, TNFSF12, KIF7, SLC75A1, LIAS, ADAMTS5, PGA3, GSTM1, RORC, COX6C, DBF4, FZD6, ATP1A1, CLTCL1, CENPP, DCAKD, PML, ADO, PSMD2, RAC2, VPS18, SNX19, POLL, EEF1A1, HPGDS, PLK5, ABAT, BTN1A1, RPE65, OSBPL8, WNT5A, HTR2B, RIPK1, CHRM2, NR4A2, FARSA, KRTAP12-3, XPC, RUVBL2, DAB2IP, AOC2, PCM1, GAS2, ATXN3, SPINK5, COQ5, KDM5A, ROCK2, DDX3X, NPL, PHKG1, HEXIM2, TAF1, CRYGS, CD40, CHST15, ATP6V1G2, FAM20C, STK40, PAQR6, PLCG2, SLC16A3, ARF1, ZFYVE9, CD74, MEGF10, PLB1, MAD2L1BP, OR5AS1, RAPSN, TCF4, UBQLN4, PSMB2, RGN, CORO1B, COQ10A, SYT10, TNP1, DNAAF19, NLE1, SEMA3C, HEY2, PTTG1, LAX1, RYR3, CDK5, RPL13A, FZD1, PRKG1, SLC25A22, RRP9, SERPINB3, BMP1, XRN2, CCND3, PCDHB15, ARL6IP5, EXOSC8, FZD3, MERTK, FGFR3, DYRK1A, PPT1, RPS21, GPR132, STK32C, SLC16A10, BEND3, UROS, UBC, RAB6C, UBXN7, TBC1D20, DOCK8, ANK1, WLS, NEUROD1, KLF13, SPRY4, CETN1, ABLIM1, VPS35L, PTGES2, APOC2, GFPT1, SOS1, GBF1, DCAF5, HSD17B4, ERBB2, PLCG1, CD27, EOMES, SLC39A12, RARA, COX10, LRP4, WASL, MACF1, F2R
Column: pone.0200003.s006.txt--Unnamed_912

Genes (140): SPRY1, IL5, NEK10, SLC22A16, GABBR2, EIF2S1, SGPP2, TMEM259, HTT, ADGRF4, PGR, SMDT1, SGCE, SORCS3, PSMB1, ABI1, SPEN, PEX3, SPTA1, IPO11, LATS2, PALLD, NDUFS5, OAS2, DEFB135, SEMA4D, SSTR1, ARFRP1, GABRR2, RBCK1, FGF2, TP53, ATOH1, INSIG2, PPP2R1A, NIBAN1, TOX2, CCL17, NR2F1, SHH, PDE6G, CNOT12, ELFN1, CTNNB1, RAB38, THBS1, ANKLE2, U2AF2, TICAM2, SPEG, IRF1, TAF12, PPP1R42, NIM1K, SLC8A1, CYB5B, USP42, CCN1, ATG9A, WNT3A, VPREB3, FAS, ARX, TPCN2, EVC, MYBPC1, MAST1, MTHFD1, SNCA, TAS2R9, PIK3CD, PSMB2, ADCY6, PDPN, CASP2, HP, RXRB, NGF, TAS2R45, BAG6, BECN2, SLC7A10, SLC6A7, PCGF2, RARA, ARL2BP, KCNH3, CAPN6, MRPL39, INHBA, PSMD5, SPIRE2, RANBP3L, C1QC, SLC22A5, LEMD2, ZNF274, PIKFYVE, CDKN2D, TMED2, MRPL21, CARD14, AGRN, NOTCH2, SLC22A6, HAS2, CNIH4, MRPL24, STAP1, IFNA5, KLF5, OR6Y1, FBXO11, USF2, AURKA, KRTAP13-2, SELPLG, GSC, ATP5IF1, TLX1, H3C12, CD79A, PKD1L3, TAOK3, PNN, ERP29, MAPKAPK2, OR2H1, TMEM129, TNXB, NHERF1, GPS1, DNAJC3, LPAR1, SBK1, SUCLG2, JUN, NFATC4, UBC, TNFSF11
Column: pone.0200003.s006.txt--Unnamed_913

Genes (140): NUP54, IL26, STARD7, ASIC2, ANXA9, DHX30, BICDL1, HSPA5, PRMT5, CACNA2D2, EVI5, RFX3, NLRC3, GJA3, APOA4, CD99, PKD1, ADAM8, PRKRIP1, TNNI3, NR1D1, ERRFI1, MTREX, HIC2, CEP112, PTPN2, LILRB3, NSMCE2, PTGER3, LCK, PAK3, ASL, TNFRSF25, BARHL2, GATA3, GIPC1, DUSP19, PSME2, STMN4, PDCL, GGA2, MRPL33, NMUR2, LGALS3, SOCS1, FURIN, ZNF628, WNT10B, LEP, RPL18, NAE1, MAP2K1, NINJ2, SERPINE1, CSF2RA, IVD, CDC73, SEMA3A, TOMM40L, LGR4, CCL11, PIK3C3, FOXN4, SRSF8, HDAC4, SLC13A4, STOML2, COPG2, ELF3, FMN2, CAMK2G, RRS1, LRP1, MACROH2A1, MAD2L1BP, GMIP, AHCYL1, TRH, TSPAN12, SNCA, DCAF1, LY96, PRAMEF5, RGS6, ALDH1A3, RAPGEF5, PDCD2, PPP1R10, GPX3, NEUROD6, TEX14, CAB39, UBE2W, NME1, TAS2R20, GNG12, EPHA5, FERMT2, GPR149, ST3GAL1, CBLN1, SHTN1, MAST2, MRPL24, CYFIP2, FBF1, PHB2, MRPL41, ROBO1, DACT3, HHEX, MAP4K2, RGR, FKTN, CD27, ADIPOR1, G6PD, EDEM2, WASHC1, IL31RA, MYO1C, FAM76B, RASD1, HAS2, PPP1R15B, BCL2L11, HBB, ECT2, EP300, FKBP14, SLC9A3, MZB1, UBE2N, OR2B8, BCL2L1, PSMB10, EPHA1, GABRA1, ARHGAP4, PKN2
Column: pone.0200003.s006.txt--Unnamed_914

Genes (139): SVIP, REEP3, PNPLA8, NR2F2, DLAT, SMO, ELANE, IRX5, FAF1, FKBP8, PRKACA, ISG15, DNMT3A, CSE1L, ADCY5, PRC1, FARP1, RELA, MRPL36, SLC44A2, ERO1A, THBS1, XPO4, FCGR1A, HOOK3, CTSB, PLAUR, UTS2, TLE5, STUB1, AGT, IAH1, DCT, DUSP10, ACE2, RENBP, POM121C, IHH, HMGB1, CD79B, ZMPSTE24, PHGDH, DNAJB9, DEK, LYN, GATC, PDCD6, HBP1, GNA14, CASP6, DMPK, PISD, CRABP2, DLG3, TIMM9, GRSF1, PREX1, MIS18A, SH3RF2, NPM1, KCTD17, MECP2, CXCR4, SOX9, COLGALT2, FAS, ACVR1B, BMP2, GAA, EXOC1, UQCC2, TBC1D14, PAQR5, DNAJB2, SMC3, PTK2, TREM1, DND1, BAG5, S1PR1, IRF2, CFI, AKAP12, PAWR, CCKAR, AGAP4, ATP6AP1, OR4A47, DPM2, RGS2, RNF139, VAMP3, PLA2G6, LILRB3, PORCN, TRPC1, GPATCH2, NKX6-1, PARK7, S100A10, C1QBP, OR5AP2, ARF1, CDK4, FOXP2, NOD1, CCL3L3, ROR2, NTSR1, AVPR1A, TNK2, PXN, PRAMEF20, SGK1, KDM5D, RAB21, PRKAB1, ENAM, IL12B, OR2B3, OR2AP1, MTX3, ITGB1, RAB29, EHMT2, MTHFR, KCTD1, SLC12A6, MYO9B, SCG2, KCNIP4, DNM2, NCR1, ISL1, FMNL2, PNPT1, GM2A, IPPK, ITGA3
Column: pone.0200003.s006.txt--Unnamed_915

Paper: PMC6049916 (part 128 of 145)
